Source: Rummagene, which extracts columns of genes from supplementary tables. Genes are given as human symbols even where the study used another organism, and not in the table's order.

Genes (9): C7, SUPT20H, C6, C3, C9, C4A, C5, C2, C12orf57
Column: ja4c03560_si_001.pdf-7-ID

Paper: PMC11228979
